Paper: PMC9525689
Source: Rummagene, which extracts columns of genes from supplementary tables. Genes are given as human symbols even where the study used another organism, and not in the table's order.

Column: 41598_2022_20657_MOESM2_ESM.xlsx-S1-Unnamed_2
Caption: the bro-ALI model post 24 h exposure to HTP-smoke compared to sham (Supplementary Table **S1**)  Supplementary Tables
Genes (653): RPTN, KRT16, FUT4, H4C14, CLDN17, ALDH3A1, LCE3E, PROM1, ZNF365, DSG1, ABCA12, PCDH20, CEACAM5, CERK, FER, TNFRSF25, KLK11, WARS1, TGFBR2, PI3, TRAM2, LIFR, RARRES1, SPINK1, ALOX15B, GPR153, KCNJ2, NSD2, CIZ1, NT5C3A, MIA, ALAS1, PPIF, KCNE4, TNIP3, GJB6, ZDHHC18, EPB41, ZNF428, TMEM25, FAP, CDC14B, NRXN3, IFITM2, TCP11L2, SHC1, MRC2, SMAD1, IFI16, ERP27, KLK5, GPATCH2L, SULT2B1, VPS37C, TMEM217, NDRG1, CLCF1, GALNT12, TRIM69, TICAM1, IL33, PSMB9, PRKAR2B, FAM13A, RTP4, FAM171B, LRRN1, XAGE1B, DUSP5, DHRS1, TDRD7, FAM20A, AP1G2, VAT1, KLHL23, SLC16A7, EPN1, HELZ2, GJB2, DEFB103B, QPCT, ARTN, SCNN1B, CWH43, PTCD1, TGM1, PLAAT2, ATXN2L, PERP, LAMC2, ZBP1, FAM25G, NKX3-1, CTAGE15, CES1, IL18R1, CCNL2, TRIM31, GPN2, UBLCP1, SPARC, KRT6B, FBXO3, SIAE, CES2, PADI2, ZNF219, CAPRIN2, KRT78, EPHX3, ODC1, GSE1, AIM2, MT-ND4L, SERPINB5, IER3, RAB11FIP5, PALMD, TMEM147, XAGE1A, SRXN1, GBP5, MFAP5, CX3CL1, PER1, PDGFB, FGFBP1, CYP1B1, ITPR3, CXCL5, AQP5, CYP4F11, IL36RN, IER5, ALOXE3, IFI35, RTKN, GABPB2, PIAS3, HERC6, RNF4, USP18, SPINK7, MCAM, DRAM1, GATAD2B, PCSK5, SPRR2A, FGD2, CLDN11, APOL2, SRGN, ATF3, NIPAL4, NIBAN2, PLPP3, PDZK1IP1, TNFSF15, KLK10, RIGI, LAMP3, S100A7, CXCL11, DNAJC1, MT-ATP6, LAD1, PIK3R1, SOX21, ITGBL1, IFT74, GOLGA8B, EMP2, CITED2, TAF15, DPF2, CNTNAP2, DEAF1, APOL3, USF2, SCRN3, NPIPB12, NUPR1, MX2, ASXL2, PHLDB1, GDPD3, BPIFA2, TRIM5, IFIT3, PDPN, SPRR1B, RARB, PNPLA2, BIRC3, CALHM6, GRHL1, ATXN7L3, RBM6, SPRR2D, APOBEC3F, IGFL2, HOPX, HBEGF, MIDEAS, NUSAP1, DENND2C, GRPEL2, BNIP3, SLC26A4, BPIFB1, VRK1, HDAC8, ZNF141, MAN2C1, DSC2, BDH2, ZSCAN29, ANO10, BCAT1, ZBTB20, RBM43, SLC26A2, RORA, CREB3L1, ERN2, H3-7, PPP2R2C, PCSK9, CYGB, IFIH1, ANKRD36B, CFI, EXT1, DGKA, TRNP1, THEM6, SBSN, CDSN, SERPINB7, MT-ATP8, SLC7A11, C6orf132, MT-ND2, MIB1, FABP5, RAB6B, CYP4F3, GATA3, KLK6, OAS3, LAP3, TRMT10B, PRKCSH, NMI, HLA-B, GBP2, TET3, APOD, PON3, CNFN, SDHAF3, CERS3, GMNN, SPRR2E, ZNF165, C21orf91, BTAF1, SCGB3A1, LYPD3, AKR1C1, MX1, NLRP10, SCD5, LYPD1, CEBPA, SPRR2G, TAF1D, IGFBP3, ARPIN-AP3S2, SAA4, FLRT3, IL1R1, SERTAD2, RNF103, SMPD4, VWA2, SERPING1, ZNF780B, DGKQ, PLXDC2, GRB7, MLPH, RAET1L, NQO1, U2AF2, MTA1, KRTDAP, TRIM29, CCNA1, IFIT1, PKP1, ATP12A, TFDP2, AKR1B10, SLC1A3, CHST11, GPT2, KRT6A, PELI1, IFRD1, RABGAP1L, CTSO, SEMA5A, DDX60L, CASP1, ANKRD22, BCL2A1, RRAD, PPP1R13L, SYNPO2, ARVCF, VTCN1, FRMD3, TMEM268, CRYAB, KLF4, RHCG, MPRIP, LOC122539214, LAMA1, EDIL3, MTRES1, TACC1, MALL, APOL6, RNASE7, SLC25A28, MAP2, CSTA, NABP1, BHLHE41, SLC15A3, MINK1, ERC1, TACC2, G6PD, RASSF6, PPP1R14A, SCARA3, GID4, BANK1, CXCL6, UNC119B, KLK12, RAPGEFL1, PPL, ENDOV, DEFB4A, SH3BP1, SULT1E1, AMBRA1, SPRR5, ADIRF, RIDA, PPARD, SCCPDH, ZNG1E, UBD, PBX2, TLR3, H2BC5, PAPPA, OSGEPL1, A2ML1, RAB42, NUP153, SDCBP2, RNF39, TMEM79, IRF1, PRDM1, YOD1, WNT5A, STX1A, ATXN1, LCMT1, SPINK5, CXCL10, NOX1, SMTN, ADAM28, IGF2, MBD6, NRARP, MPZL3, C4orf33, ECM1, OR2I1, CLIC5, SOX15, NPIPB15, ABL2, GOLGA7B, MKNK2, ZNF20, GBP1, FBLN1, MT-ND5, RNF213, PSTPIP2, ME1, BATF2, VPS8, SPRR3, MNMIP1, MROH6, PIM1, ESPN, GRAMD2A, RFNG, HAL, APOBEC3G, ZDHHC14, AMMECR1, ACE2, CARD6, MGAT4B, ABCG1, CLIC6, CASP10, FBXO27, PRICKLE1, HLA-C, CLPTM1, LRG1, H2AC11, ANKRD36C, DUSP12, RLF, TST, RSAD2, COL8A1, ARSG, GLTP, TSPYL5, VCAN, CYP1A1, SAA2, IVL, CTSS, PLEKHF2, IFIT2, RCAN1, GTPBP1, CMPK2, DUSP1, LDAH, EVPL, PPDPF, FYB1, HLA-F, KRT80, INHBB, ATOSB, MBD1, CDH6, PCDH1, NFE2L3, DSC3, MEIS1, MMP13, ARHGAP18, DMKN, TXNRD1, VIPR1, DTD1, LCE3D, WFDC12, TSKU, TNFSF10, CARD16, CFH, ZNF407, XRN1, RASSF5, TF, ST6GALNAC6, SLC5A5, S100A9, NBPF9, ARHGEF1, CEP78, PGM3, ROBO1, KLF8, SLC7A5, KITLG, SLC61A1, SLFN5, CTSV, CYSRT1, NIPA1, MGLL, MYLK, COBLL1, TREM2, ABHD17C, GJB3, RCN1, SPRR1A, SPRR2F, SDR42E1, DGAT2, APOBEC3D, CMYA5, EPSTI1, GBP4, TNFSF13B, EEF1A2, TGFB3, ZNF750, SNX33, TRIM22, SERPINA3, CA12, ERAP2, C15orf62, ZNF185, MTMR2, AQP3, FAT2, NREP, ST3GAL4, FADS1, ADAMTS1, HLA-DPA1, HMGA2, CAMSAP3, ISG15, CRCT1, BPGM, LY6G6C, CSF1, CD38, UPP1, SAMD9L, ZNF385A, LTBP2, SAMHD1, S100A8, MATR3, USP36, SPNS2, TMEM140, ABLIM3, CCL28, POLR1E, POFUT3, MRPS9, ZNF92, STRN, RNF223, BMAL2, PODXL2, MAFF, NNMT, COL4A2, PTK6, SAA1, TRUB1, TRIB3, CHAC1, VSIG10L, SIDT1, INO80C, FTL, CDKN1A, GCOM1, ABHD3, ZBTB33, APOL1, KRT40, LANCL1, PLIN2, NIBAN1, POF1B, BIVM, ATAD3C, NKTR, CMTM3, ZG16B, ANKRD36, SERPINE1, ANGPTL4, DSP, USP53, JUP, RNASET2, EFNA3, MAL, CYP4V2, KLK7, HES2, GOLGA8A, GFOD2, PRSS3, SIGMAR1, IL1RN, NCOA7, MT-ND6, ZNF462, LY6D, ITGB6, LMTK3, ABLIM1, TMEM98, SLC30A4, FHIP2B, CHTF8, IRAK3, H2AC8, IDO1, THAP6, ACKR3, CEP41, SSH3, CXCL14, MYO15B, KRT6C, GRHL3, MFSD2B, NTN1, VGLL3, CTDNEP1, FOXC1, SPRR2B, NPIPB4, SORBS2, NAA25, FAM25A, LIN52, SLCO3A1, RAB38, DEFB103A, METTL17, EPHX1, MED24, KPRP, RHOD, STAT2, ALDH3B2, ACKR4, PSMA2

Column: 41598_2022_20657_MOESM2_ESM.xlsx-S3-Unnamed_2
Caption: the bro-ALI model post 24 h exposure to HTP-smoke compared to sham (Supplementary Table **S1**)  Supplementary Tables
Genes (101): ZRANB3, WDR25, CCNJL, E4F1, THSD4, PROSER1, HSD17B7, ASPHD1, BRD1, FTH1, CYP1B1, SLC5A6, BDKRB2, GINS2, SMIM10L2A, NQO1, FAAP100, COL8A1, ZNF446, CAD, GEM, NPR2, CD163L1, RP9, HELLS, PHLDB2, ABCB8, FAM114A1, UGDH, MST1R, ZNF254, NAALADL2, GCLC, EML2, ACYP1, RTN4R, ITGA1, MOGS, PRR12, TMEM121, GCLM, STMN3, RAD18, CFAP410, OTX1, NBPF20, H2AC20, C6orf15, CCDC77, COQ3, TSKU, LOXL1, PIR, TSHZ1, ARHGAP4, TCHP, AMY1C, WDR37, FAM47E-STBD1, MLLT10, FCMR, PIGL, HSPA6, RITA1, SUMF1, UAP1, PCDHAC1, MYBL2, AKR1C3, FTL, DIAPH3, ZNF420, KCTD7, EMP3, THRB, P2RX4, CYP4F3, IGF2BP3, ME1, HACD1, SF3A2, TRAM1L1, H2AC11, MINPP1, PIGH, TRIM16, SPRR1A, ATG10, IFI44L, MUC5AC, RTKN2, AKR1C1, KMT2B, SLCO4A1, G6PD, FHDC1, LRRC75B, CCDC14, CCL26, CENPL, YTHDC2
